Paper: PMC13327515 (part 2 of 2)
Source: Rummagene, which extracts columns of genes from supplementary tables. Genes are given as human symbols even where the study used another organism, and not in the table's order.

Column: ppat.1014279.s005.xlsx-DENV_DEGs_by_guide-genes
Genes (1412): A1BG, A2M, AAMDC, AARS1, ABCC2, ABHD3, ABRACL, ACAA1, ACAT1, ACAT2, ACLY, ACOT13, ACOT7, ACSL1, ACSL4, ACTG1, ACY1, ADD1, ADD3, ADH5, ADI1, ADISSP, ADM2, ADSS2, AFG3L2, AFP, AGMAT, AGPAT2, AGT, AHNAK, AHSG, AIFM2, AIG1, AIMP2, AIP, AJUBA, AK4, AKAP1, AKIRIN1, AKNA, AKR1A1, ALAS1, ALDH1A1, ALDH2, ALDH3A2, ALDH7A1, ALDOA, ALG2, ALG8, AMBP, AMOTL2, ANAPC13, ANKRD1, ANP32A, ANXA4, ANXA5, AP1M2, AP1S1, AP2B1, AP3D1, APCS, APLP2, APOA1, APOB, APOC1, APOC3, APOH, APOM, AREG, ARF1, ARF4, ARF5, ARFGAP3, ARFIP2, ARG1, ARHGAP18, ARHGDIA, ARHGEF2, ARID4B, ARL1, ARL5B, ARL6IP1, ARL8B, ARLN, ARMC9, ARMCX3, ASB3, ASGR2, ASNS, ASRGL1, ATAD2, ATF3, ATF4, ATG101, ATG3, ATOX1, ATP1A1, ATP1B1, ATP1B3, ATP2A2, ATP5MC1, ATP5ME, ATP5MF, ATP5MG, ATP5MJ, ATP5MK, ATP5PD, ATP6AP1, ATP6V0A1, ATP6V0D1, ATP6V0E1, ATP6V1E1, ATXN2L, ATXN7L3B, AZI2, B4GAT1, BAIAP2L1, BAMBI, BANF1, BCAM, BCAP31, BCAS2, BCAT1, BCAT2, BCLAF1, BET1, BEX1, BEX2, BHLHA15, BHLHE40, BID, BIN1, BOLA3, BRMS1L, BTF3L4, BTG1, BTG3, BUB3, C11orf98, C12orf57, C1orf115, C1orf52, C4BPB, CALM1, CALM3, CALR, CALU, CANX, CAPG, CAPN7, CARHSP1, CARS1, CASP6, CAST, CAT, CAVIN1, CBX1, CBX4, CCDC174, CCDC34, CCDC47, CCDC59, CCDC85B, CCDC86, CCDC88A, CCL20, CCN1, CCNB1IP1, CCND1, CCNL1, CCNQ, CCPG1, CCS, CCT2, CCT5, CCT7, CD24, CD320, CD59, CD63, CDC123, CDC42EP1, CDC5L, CDC6, CDH17, CDK1, CDK2AP2, CDKN1B, CDKN1C, CDX2, CEBPA, CEBPB, CEBPG, CELSR2, CENPF, CENPN, CENPW, CENPX, CEP57, CERS4, CFI, CFL1, CHAC1, CHAF1A, CHCHD10, CHCHD5, CHIC2, CHKA, CHMP2B, CHPF, CHPT1, CHTOP, CHURC1, CIRBP, CISD1, CISD2, CISD3, CKAP4, CKB, CKS1B, CLDN6, CLGN, CLIC4, CLK1, CLSPN, CLTB, CMTM7, CMTM8, COA3, COBLL1, COCH, COL14A1, COL2A1, COL5A2, COMMD6, COPA, COPB1, COPB2, COPE, COPG1, COPRS, COPS5, COPS6, COPS9, COQ10B, COQ8A, COX16, COX17, COX20, COX6B1, COX6C, COX7A2L, COX7B, COX7C, COX8A, COXFA4, CPB2, CPN1, CPSF6, CPVL, CREB3, CREB3L2, CREB5, CRELD1, CRELD2, CSRNP1, CSRP1, CTH, CTNNB1, CTSA, CTSC, CTSL, CUTA, CXCL3, CXCL8, CYB5A, CYB5B, CYB5R3, CYBA, CYCS, CYP1A1, CYP27A1, CYP51A1, DAAM1, DAD1, DAP, DAPK3, DBI, DBN1, DCTN2, DCTPP1, DCXR, DDC, DDIT3, DDIT4, DDOST, DDRGK1, DDX21, DDX24, DDX27, DDX39A, DDX49, DDX5, DDX56, DECR1, DEDD2, DERA, DERL2, DGAT2, DGUOK, DHCR24, DHCR7, DHRS7, DHX36, DIAPH1, DIAPH3, DKC1, DKK1, DNAJA1, DNAJB1, DNAJB11, DNAJB2, DNAJB9, DNAJC10, DNAJC15, DNAJC2, DNAJC21, DNAJC25, DNAJC3, DNAJC7, DNAJC8, DNAJC9, DNTTIP2, DOHH, DPH7, DPM1, DPM3, DPP3, DPP4, DPYD, DUSP1, DUSP12, DUSP16, DUT, DYNC1H1, DYNC1LI1, DYNC2I2, DYNLL1, EAF2, EBP, EBPL, ECH1, EDEM1, EDEM2, EFNA1, EGFR, EGLN2, EHMT2, EI24, EID1, EIF1, EIF1AX, EIF1B, EIF2A, EIF2AK3, EIF2S1, EIF2S2, EIF3A, EIF3D, EIF3E, EIF3I, EIF4EBP1, EIF5, EIF5B, EIF6, ELF1, ELF3, ELOB, ELOVL6, ELP1, EMC3, EMC6, EMC7, EML4, ENDOV, ENY2, EPB41L2, EPHX1, EPN1, EPRS1, ERBB3, ERLEC1, ERO1B, ERP44, ERRFI1, ESF1, ETFB, EXOSC1, EXOSC7, EXOSC8, EZH2, EZR, F12, F2, FABP1, FABP5, FADS2, FAF2, FAM114A1, FAM13A, FAM151A, FAM162A, FAM162B, FAM20A, FAM217B, FARSA, FASN, FBL, FBXL12, FBXO42, FBXW5, FCGRT, FDFT1, FDPS, FEN1, FGA, FGB, FGFR4, FGG, FICD, FILIP1L, FKBP11, FKBP14, FKBP2, FKBP3, FLOT1, FMC1, FMNL2, FNDC3A, FNDC3B, FNTA, FOXA3, FRA10AC1, FSAF1, FSCN1, FST, FTSJ1, FTSJ3, FUCA2, FUOM, FURIN, FUS, G3BP1, G6PC3, GABARAPL1, GADD45A, GADD45B, GAL, GALK1, GAMT, GAREM1, GARS1, GATM, GC, GCHFR, GCSH, GDF15, GFPT1, GGH, GHITM, GIGYF2, GINS2, GJB1, GLA, GLB1, GLMP, GLO1, GLRX, GLUD1, GLUL, GLYCTK, GMPPA, GMPPB, GNL2, GNL3, GOLGA2, GOLGA4, GOLGB1, GOLM1, GOLPH3L, GOLT1B, GORAB, GORASP2, GOSR1, GOT1, GOT2, GPATCH4, GPC3, GPER1, GPI, GPN2, GPX2, GPX3, GRHPR, GRN, GSN, GSPT1, GSTK1, GSTM3, GSTO1, GTF2B, GTF2F1, GTF2H1, GTF2H5, GTF2I, GTF3A, GTPBP2, GTPBP4, H1-2, H2AZ2, H2BC12, H2BC18, H4C3, H4C4, HABP2, HACD3, HADH, HADHA, HADHB, HAT1, HAX1, HBP1, HDAC1, HDDC2, HDHD3, HDLBP, HEBP2, HELLS, HERPUD1, HGD, HID1, HIF1A, HINT2, HLTF, HM13, HMGB1, HMGB3, HMGN2, HMGN3, HMOX1, HNRNPA1, HNRNPAB, HNRNPD, HNRNPM, HNRNPU, HP, HP1BP3, HPS1, HPX, HSD17B10, HSD17B11, HSD17B12, HSD17B2, HSDL2, HSP90AA1, HSP90B1, HSPA13, HSPA5, HSPA8, HSPA9, HSPB8, HSPE1, HTATIP2, HYAL2, HYOU1, IARS1, IBTK, ICAM1, ICAM3, ID2, ID3, IDH1, IDH3B, IDI1, IER2, IER3, IFRD1, IK, IL32, ILF2, IMP3, IMPA2, INHBE, INPP1, INSIG1, IPO5, IQGAP2, IRF1, IRF2BP2, ISG20, ISL2, ITIH2, ITM2B, ITPA, JAK1, JKAMP, JMJD6, JPT1, JUN, JUNB, KDELR3, KIZ, KLB, KLF10, KLF6, KLF7, KLHL23, KNG1, KRTCAP2, LAMB1, LAP3, LAPTM4A, LAPTM4B, LARP6, LBR, LCORL, LDHA, LEPROT, LGALS3, LIPC, LMAN1, LMCD1, LMNA, LMNB1, LMO4, LOC102724594, LOXL4, LPGAT1, LPIN2, LRIF1, LRP1B, LRPAP1, LRRC59, LRRFIP2, LSM3, LSM4, LSM7, LSR, LTN1, LYSMD3, LYZ, LZTFL1, MACROH2A1, MAD2L1, MAF1, MAFF, MAFK, MAGED2, MAGOHB, MAGT1, MALSU1, MANF, MAOB, MAP1LC3B, MAP1LC3B2, MARCKS, MARCKSL1, MARS1, MAT2A, MBNL2, MCFD2, MCL1, MCM10, MCM2, MCM3, MCM4, MCM5, MCM6, MCM7, MDK, MEA1, MED10, MED19, MED8, MEP1A, MESD, MFAP2, MGAT1, MGAT5, MGLL, MGMT, MGST1, MGST2, MGST3, MIA3, MICOS10, MICOS13, MIMS2, MIS12, MKI67, MLLT11, MMD, MPC1, MRPL16, MRPL17, MRPL2, MRPL21, MRPL22, MRPL27, MRPL32, MRPL37, MRPL41, MRPS18B, MRPS18C, MRPS25, MRPS26, MRPS28, MRPS6, MRTO4, MSH2, MSMO1, MSRB1, MST1, MSTO1, MT-ATP6, MT-ATP8, MT-CO2, MT-ND1, MT-ND2, MT-ND3, MT-ND4, MT-ND4L, MT-ND5, MT-ND6, MT1E, MT1F, MT1X, MT2A, MTDH, MTFP1, MTHFD2, MTLN, MTMR14, MTPN, MTR, MTSS1, MTTP, MUS81, MYC, MYCN, MYDGF, MYG1, MYH10, MYL12A, MYL6, MZT2A, MZT2B, N4BP2L2, NAA20, NAA38, NAE1, NAGK, NANS, NAPA, NAPEPLD, NARF, NASP, NAT8, NAT9, NBEAL1, NCAPD3, NCAPG, NCF2, NDUFA1, NDUFA13, NDUFA2, NDUFA3, NDUFA8, NDUFAF4, NDUFB1, NDUFB2, NDUFB3, NDUFB4, NDUFB6, NDUFB7, NDUFC1, NDUFS2, NDUFS5, NDUFS6, NES, NEU1, NEURL3, NFE2L2, NFIL3, NFKBIB, NFKBIE, NFKBIL1, NFXL1, NGDN, NGRN, NICOL1, NID1, NIFK, NINJ1, NMB, NME4, NOLC1, NOP56, NOP58, NOSTRIN, NPC2, NPPB, NPW, NQO1, NR0B2, NR2F2, NR6A1, NRBF2, NRCAM, NREP, NRP1, NSRP1, NT5DC1, NTMT1, NTS, NUAK2, NUCB2, NUDT1, NUDT16, NUDT8, NUPR1, NUS1, NXT1, OAT, ODC1, OLFML3, ONECUT1, OPTN, ORM1, ORM2, ORMDL1, OS9, OSBP, OSER1, OSTC, P4HB, PA2G4, PABPC1, PACS1, PAFAH1B3, PAGR1, PAH, PAK2, PARP1, PCBD1, PCK2, PCLAF, PCMT1, PCNA, PCYOX1, PDCL3, PDIA3, PDIA4, PDIA5, PDIA6, PDLIM5, PDRG1, PDZK1, PEBP1, PEG10, PEPD, PERP, PET100, PFDN6, PGAM1, PGD, PGK1, PGM1, PGM3, PGRMC1, PHGDH, PHLDA1, PHLDA2, PHYH, PIM3, PIN4, PIP5K1A, PITPNM1, PKM, PLIN2, PLIN3, PLPP5, PMAIP1, PMM2, PMPCA, PNP, PNPLA8, PNRC1, POLD4, POLDIP2, POLR1C, POLR1G, POLR2F, POLR2H, POLR2L, POLR3C, POLR3K, PON1, PON2, POP1, POR, PPDPF, PPIB, PPID, PPIG, PPP1R15A, PPP2R1A, PRAP1, PRC1, PRDX1, PRDX2, PRDX4, PREB, PRKCSH, PRKDC, PRKRA, PRMT1, PROSER2, PRPF38B, PRPF40A, PRPF6, PRSS23, PRXL2A, PSAP, PSAT1, PSENEN, PSMA3, PSMA4, PSMA5, PSMB1, PSMB2, PSMB3, PSMB5, PSMB6, PSMB7, PSMC2, PSMC3, PSMC4, PSMD1, PSMD11, PSMD12, PSMD2, PSMD4, PSMD7, PSMD8, PSME2, PSMF1, PSMG2, PSPH, PTGR1, PTMS, PTRH2, PUF60, PUM3, PWP1, PXMP4, PYCR1, PYGL, QDPR, QPRT, RAB14, RAB24, RAB31, RAB5A, RAB6A, RABAC1, RABGGTB, RAC3, RAD9A, RAE1, RALA, RALBP1, RAMP1, RANBP1, RASSF1, RBBP4, RBCK1, RBIS, RBM3, RBM39, RBM4, RBP1, RBP2, RBX1, RCN1, RDH11, REEP6, RERE, REXO2, RHOB, RIMOC1, RIOK3, RNASEH2C, RND3, RNF10, RNF113A, RNF114, RNF181, RNF41, RNF5, RNFT1, ROCK2, RPA3, RPF2, RPL13A, RPL21, RPL23, RPL23A, RPL27A, RPL31, RPL36A, RPL37A, RPL38, RPL7, RPL7L1, RPN1, RPN2, RPP30, RPS10-NUDT3, RPS11, RPS17, RPS19BP1, RPS20, RPS26, RPS27L, RPS29, RRAGC, RRBP1, RRM2, RRP1B, RRS1, RSL1D1, RSL24D1, RSRC2, RTL8C, RTN4, S100A10, S100A11, S100A13, S100P, SAA4, SAC3D1, SACK1D, SACK1G, SAFB2, SARAF, SARS1, SAT1, SAT2, SBDS, SC5D, SCAND1, SCD, SCFD1, SCGN, SCP2, SCYL1, SDF2, SDF2L1, SDF4, SDHAF1, SDHC, SDSL, SEC11C, SEC13, SEC22B, SEC23B, SEC24A, SEC24D, SEC31A, SEC62, SEC63, SEL1L, SELENOF, SELENOK, SELENOM, SELENOS, SELENOW, SEM1, SEMA4G, SEPTIN11, SEPTIN7, SERP1, SERPINA1, SERPINA5, SERPINA6, SERPINB1, SERPINC1, SERPIND1, SERPINF1, SERPINF2, SERPING1, SERTAD3, SESN2, SF3B1, SF3B2, SF3B4, SGK1, SH3GLB1, SHMT2, SIGMAR1, SKIC8, SKP1, SKP2, SLC12A2, SLC13A5, SLC16A1, SLC17A9, SLC18B1, SLC19A1, SLC1A4, SLC1A5, SLC22A9, SLC25A1, SLC25A25, SLC25A3, SLC25A38, SLC25A4, SLC25A5, SLC26A6, SLC2A2, SLC2A8, SLC35B1, SLC35F1, SLC38A1, SLC38A2, SLC39A14, SLC39A7, SLC3A2, SLC40A1, SLC43A1, SLC67A1, SLC7A1, SLC7A10, SLC7A11, SLC7A5, SLC9D1, SLIRP, SLU7, SMAP1, SMARCA1, SMARCA4, SMARCB1, SMARCC1, SMC1A, SMC2, SMC3, SMIM26, SMLR1, SNAPC1, SND1, SNRNP25, SNRPB2, SNRPC, SNRPD1, SNRPD2, SNRPE, SNRPF, SNW1, SNX5, SOD1, SON, SORD, SOX5, SPAG5, SPC25, SPCS1, SPCS2, SPG7, SPINK1, SPON2, SPR, SPRYD4, SPTLC3, SQLE, SQSTM1, SRA1, SREK1, SRP19, SRP54, SRP68, SRP72, SRPK1, SRPRB, SRRM1, SRSF5, SRSF7, SSB, SSR1, SSR2, SSR3, SSR4, SSU72, STBD1, STC2, STEAP1, STEAP1B, STMN1, STMP1, STOM, STRAP, STT3A, STT3B, STX5, STYXL1, SULT2A1, SURF4, SYF2, SYNGR2, SYS1, SYVN1, TAF15, TAF1D, TAGLN2, TALDO1, TARS1, TAX1BP3, TBC1D5, TCEA1, TCEA3, TCERG1, TCF25, TCIM, TDG, TECR, TENM2, TERF2IP, TES, TEX264, TF, TFB2M, TFE3, TFF2, TFF3, TFG, TGIF1, THBS1, THRAP3, TIMCC, TIMM17A, TIMM44, TIMM8B, TIMM9, TIMP3, TKT, TLN2, TM2D2, TM4SF1, TM4SF4, TM4SF5, TM7SF2, TMA7, TMBIM4, TMBIM6, TMED10, TMED2, TMED3, TMED4, TMED5, TMED9, TMEM106C, TMEM109, TMEM140, TMEM141, TMEM14A, TMEM14B, TMEM160, TMEM177, TMEM179B, TMEM198, TMEM205, TMEM214, TMEM219, TMEM223, TMEM256, TMEM263, TMEM37, TMEM39A, TMEM41B, TMEM45A, TMEM50A, TMEM9, TMEM97, TMEM98, TMPO, TMSB10, TMT1B, TNFRSF10B, TNFRSF12A, TOM1, TOMM22, TOMM40, TOMM5, TOMM7, TOP2A, TP53BP2, TPI1, TPM1, TPM2, TPM3, TRAF4, TRAM1, TRAPPC2L, TRAPPC6A, TRIB3, TRIM11, TRIM28, TRMT10C, TRMT11, TRMT6, TSC22D3, TSPAN3, TSPAN5, TSPAN6, TSPYL2, TSSC4, TST, TTC33, TTR, TUBA1B, TUBA1C, TUBB, TUBB2A, TUBB3, TUBB4B, TUBE1, TUBG1, TULP3, TVP23B, TXN, TXNDC12, TXNDC17, TXNL4A, TYMS, U2AF2, UACA, UBA5, UBA52, UBALD1, UBE2D3, UBE2J1, UBE2K, UBE2L3, UBE2N, UBXN1, UCHL1, UCP2, UFL1, UFM1, UGDH, UHRF1, UMPS, UQCC3, UQCRB, UROS, USO1, USP46, UTP11, UXT, VAPA, VCP, VDAC3, VIL1, VIM, VPS29, VPS37A, VSNL1, VTN, WARS1, WDR18, WDR43, WDR45, WDR77, WHAMM, WIPI1, XBP1, XPOT, XRCC5, XRCC6, XRN2, YARS1, YBX1, YDJC, YIPF2, YIPF3, YJU2B, YTHDF2, ZBTB2, ZBTB7B, ZC3H15, ZC3H18, ZDHHC12, ZFAND1, ZFAND2A, ZFP36L1, ZFP36L2, ZNF274, ZNF444, ZNF580, ZNRF3, ZWINT, ZYX

Column: ppat.1014279.s005.xlsx-LGTV_DEGs_by_guide-genes
Genes (712): AARS1, ABRACL, ACAA1, ACAT2, ACLY, ACSL4, ACTB, ACTG1, ADGRA3, ADISSP, ADRM1, AFP, AGT, AK6, AKAP9, AKR1A1, ALB, ALDOA, ALG2, AMBP, ANAPC13, ANKRD1, ANKRD12, ANXA5, AP2S1, APOA1, APOB, APOC1, APOE, APOH, APRT, AREG, ARF1, ARF4, ARFGAP3, ARFIP2, ARG1, ARHGDIA, ARHGEF2, ARIH2, ARL1, ARL4A, ARL5B, ARL8B, ARMCX3, ASGR2, ASNS, ASRGL1, ASS1, ATF2, ATF3, ATF4, ATG101, ATG12, ATG3, ATOX1, ATP1A1, ATP1B1, ATP5F1C, ATP5F1E, ATP5IF1, ATP5MC1, ATP5MC3, ATP5MF, ATP5MG, ATP6V0B, ATP6V0D1, ATP6V1G1, AZI2, B2M, B4GALNT1, B4GALT2, BAMBI, BCAM, BCAP31, BCAT1, BCKDHA, BET1, BEX2, BNIP3L, BOLA3, BRAT1, BSG, BTF3L4, BTG3, C12orf57, C15orf61, C19orf53, C1QBP, C1S, C1orf115, C3, C4BPA, C5, CACYBP, CALM1, CALML4, CALR, CALU, CANX, CARHSP1, CARS1, CAT, CCDC138, CCDC174, CCNB1IP1, CCND1, CCPG1, CD24, CD320, CD55, CD59, CDC42EP4, CDC6, CDCA7, CDK2AP2, CDKN3, CEBPB, CEBPD, CEBPG, CENPW, CFB, CFI, CFL1, CHAC1, CHIC2, CHPF, CHPT1, CHST13, CIRBP, CISD2, CKAP4, CKB, CLGN, CLIC4, CLTA, CLTB, CLU, CNOT10, COCH, COL5A2, COPB1, COPE, COPG1, COQ10B, COX6B1, COX6C, COX7A2, COX7C, COX8A, COXFA4, CPB2, CREB3, CRELD2, CST3, CTH, CTSB, CTSC, CTSH, CX3CL1, CXCL5, CXCL6, CYB561, CYBA, CYCS, CYP3A7, CYP51A1, CYSTM1, DAD1, DARS1, DBI, DCXR, DDIT3, DDIT4, DDOST, DDRGK1, DDX39A, DDX49, DENND2B, DERL2, DGAT2, DHCR24, DHCR7, DHRS7, DKK1, DNAJB11, DNAJB9, DNAJC1, DNAJC10, DNAJC3, DPP3, DPYD, DSTN, DUSP1, DUSP11, DUSP9, EBP, EBPL, ECHS1, EDEM1, EDEM2, EEF1B2, EGFL7, EID1, EIF1, EIF1B, EIF2S2, EIF3A, EIF3G, EIF4EBP1, EIF5, EMC6, ENDOV, EPHX1, EPHX4, EPRS1, ERBB3, ERG28, ERLEC1, ERO1B, ERP44, ETV4, EXOSC1, EXOSC6, EXOSC8, FABP1, FABP5, FADS1, FADS2, FAH, FAM114A1, FAM151A, FAM20A, FANCD2, FAU, FDFT1, FDPS, FGA, FGB, FGFR4, FGG, FKBP11, FKBP14, FKBP2, FLOT2, FNDC3A, FTSJ1, FUNDC2, GABARAP, GABARAPL1, GADD45A, GAMT, GAPDH, GARS1, GC, GCHFR, GDF15, GFPT1, GHITM, GINS2, GJB1, GLUD1, GMPPB, GOLGA4, GOLGB1, GOLT1B, GORASP2, GPC3, GPI, GPX2, GPX3, GSTO1, GTF2I, GTSF1, H1-2, H2AZ1, H3C3, HABP2, HAX1, HBP1, HDAC3, HDLBP, HEBP2, HELLS, HERPUD1, HID1, HINT1, HM13, HMGB1, HMGN3, HNRNPA1, HNRNPA2B1, HP, HPX, HSD17B2, HSD17B7, HSP90AA1, HSP90B1, HSPA5, HSPA8, HSPA9, HSPE1, HTT, HYOU1, IBTK, ICA1, ICMT, ID1, ID2, IDH2, IFRD1, IFT20, IKBIP, IMPA2, INHBE, INSIG1, ISG20, ITGAE, ITIH2, JPT1, KDELR2, KDM5B, KIAA1217, KLF4, KLHL23, KNG1, KRT8, KRTCAP2, LAPTM4A, LAPTM4B, LARP6, LDHA, LENG1, LIMD1, LIMD2, LMAN1, LMCD1, LONP1, LOXL4, LRG1, LRRC59, LSM2, LSM3, LSM4, LURAP1L, LYZ, LZTFL1, MANF, MAP1B, MAP1LC3B, MAP1LC3B2, MARCKSL1, MARS1, MBNL3, MCFD2, MCM3, MED10, MED8, MGST1, MGST2, MIA2, MIA3, MICOS10, MIF, MLLT11, MMD, MORF4L2, MPC2, MPV17L2, MRPL11, MRPL16, MRPL41, MRPS18B, MRPS24, MST1, MSTO1, MT-ATP6, MT-ND1, MT-ND2, MT1M, MT2A, MTDH, MTFP1, MTHFD2, MVD, MYC, MYCN, MYDGF, MYG1, MYL6, MYL9, N4BP2, NAGK, NAMPT, NANS, NAPA, NARF, NCF2, NDUFA12, NDUFB2, NDUFB3, NDUFB4, NDUFB6, NDUFB7, NDUFC1, NDUFS5, NDUFV2, NEK6, NES, NEU1, NFKBIB, NID1, NMB, NME1, NME4, NOL7, NPW, NREP, NTMT1, NUCB2, NUCKS1, NUDT1, NXT1, OAZ1, ONECUT1, OPTN, ORM1, ORM2, OS9, OSER1, OSTC, P4HB, PABPC1L, PAWR, PCK2, PCNP, PCYOX1, PDCD4, PDIA3, PDIA4, PDIA6, PDRG1, PDZK1, PEBP1, PEG10, PFDN5, PGAM1, PGM3, PHGDH, PIH1D1, PIM3, PKM, PLD3, PLIN2, PLLP, PLPP5, PNPLA8, PNRC1, POLR2E, POLR2F, POLR2L, POLR3C, POMP, PON2, PPDPF, PPIB, PPP1CC, PPP1R15A, PPP2R1B, PRDX1, PRDX2, PRDX4, PRDX5, PREB, PRKRA, PROS1, PRXL2C, PSAT1, PSENEN, PSMA4, PSMA7, PSMB1, PSMB2, PSMB3, PSMB4, PSMB5, PSMB6, PTMA, PTMS, PTTG1, PYCR1, RAB1A, RAB24, RAB5A, RAB6A, RABAC1, RABGGTB, RAC3, RANBP1, RASSF1, RBM39, RCN1, REEP5, REEP6, REXO2, RGS3, RND3, RNF181, RNF5, RPL23A, RPL41, RPL7A, RPN1, RPN2, RPS26, RRBP1, RRM2, S100A10, S100A13, S100P, SAA4, SARAF, SARS1, SAT2, SBDS, SCAMP3, SCD, SCFD1, SCN9A, SCP2, SCYL1, SDF2L1, SDHC, SEC11C, SEC13, SEC23B, SEC31A, SEC61A1, SEC61B, SEC61G, SEC63, SEL1L, SELENOH, SELENOK, SELENOS, SEM1, SERP1, SERPINA1, SERPINA7, SERPIND1, SERPINF1, SERPINF2, SERPING1, SESN2, SGK1, SHMT2, SKA2, SKP1, SKP2, SLC17A9, SLC1A5, SLC25A1, SLC25A3, SLC25A36, SLC25A5, SLC29A2, SLC2A2, SLC2A4RG, SLC31A1, SLC35A2, SLC35B1, SLC3A2, SLC43A1, SLC50A1, SLC66A1, SLC67A1, SLC6A14, SLC6A9, SLC9D1, SMAP1, SMIM14, SMLR1, SNCAIP, SND1, SNORC, SNRNP25, SNRPA1, SNRPC, SNRPD2, SNRPE, SNRPF, SNRPG, SOD1, SOD2, SORD, SPC24, SPCS1, SPCS2, SPINK1, SPR, SQLE, SQSTM1, SREK1, SRM, SRP19, SRP54, SRP68, SRP72, SRPRB, SSBP4, SSR2, SSR3, SSR4, STBD1, STC2, STT3A, STT3B, STX5, SUCO, SUMO2, TACC1, TAF1D, TAX1BP1, TBC1D15, TBC1D17, TCEA1, TECR, TES, TF, TFG, TIMM17A, TIMM44, TK1, TM9SF1, TMA7, TMED10, TMED2, TMED3, TMED5, TMED9, TMEM106C, TMEM140, TMEM141, TMEM14A, TMEM243, TMEM263, TMEM37, TMEM39A, TMEM41B, TMEM45A, TMEM97, TMEM98, TMT1B, TNFRSF12A, TOMM5, TPGS2, TPI1, TPM3, TPT1, TRAK2, TRAM1, TRIB3, TRIP6, TSEN34, TSPAN6, TTC3, TTC39C, TTLL7, TULP3, TVP23B, TXN, TXNDC17, UAP1, UBA5, UBC, UBD, UBE2J1, UBL5, UBXN1, UBXN4, UFL1, UFM1, UGDH, UHRF1, UNC119, UQCR10, UQCRB, UQCRH, UQCRQ, USO1, VAPA, VAT1, VDAC3, VIL1, VPS37A, VSNL1, VWA1, WARS1, WDR45, WIPI1, XBP1, YARS1, YBX1, YIF1A, YIPF2, YIPF5, YME1L1, ZC3H15, ZCCHC7, ZFAND2A, ZNF583, ZNF622

Column: ppat.1014279.s016.xlsx-Indel_primers_and_conditions-Unnamed_2
Genes (15): EMC6, HM13, HSPA13, KIAA0319L, PRKCSH, RPN2, SEL1L, SETD3, SPCS1, SSR3, STT3A, STT3B, SYVN1, UBE2G2, UBE2J1
